Paper: PMC7052238
Source: Rummagene, which extracts columns of genes from supplementary tables. Genes are given as human symbols even where the study used another organism, and not in the table's order.

Column: 41419_2020_Article_2354.nxml--Gene
Caption: were subjected to high-throughput sequencing analysis of 6 gene target regions, including SLC4A1, ATP6V0A4, CA**2**  Overview of screening for proband-related gene mutations in hereditary renal tubular acidosis familyATP6V0A4ATP6V1B1SLC4A4CA2SLC4A1
Genes (5): SLC4A4, CA2, SLC4A1, ATP6V1B1, ATP6V0A4
